Paper: PMC12716743
Gene lists read by software from the paper's tables and supplementary files (Rummagene). Names were converted to human gene symbols, whatever the organism studied; row order is not kept.

Column: pcbi.1013822.s003.xlsx-Sheet1-Pearson_correlation_between_each_PL_State_and_the_7_RSNs; pcbi.1013822.s009.xlsx-Sheet1-Correlation_between_E_I_ratio_difference_and_7_RSNs
Genes (5): SLC6A3, PDLIM5, SLC40A1, SYNM, GRHL3
